Paper: PMC8857938
Source: Rummagene, which extracts columns of genes from supplementary tables. Genes are given as human symbols even where the study used another organism, and not in the table's order.

Column: arab111.nxml--Grey_Achromatic_background
Caption: of the task was manipulated by thresholding stimulus with linear increments in CMYK space (**Table 1**)  Manipulating artificial visual stimuli in CMYK space and its relationship to avian vision modelled contrast values (ΔL, ΔS) in two backgrounds designed to test the use of context-dependent chromatic and luminance information using blue tits as a model species. Note that quantum catches are relative; the distances may not be meaningful in absolute terms, as they mirror relative changes in dL and dS values. The absolute stimulus contrast steps describe one percent change in the manipulated CMYK channelStimulusG1G2G3G4G5G6G7G8G10G12G14G16
Genes (7): BAG6, C6orf47, CLIC1, GPANK1, MSH5, PPT2, PRB3
